Paper: PMC10560660
Gene lists read by software from the paper's tables and supplementary files (Rummagene). Names were converted to human gene symbols, whatever the organism studied; row order is not kept.

Column: 41392_2023_1631_MOESM1_ESM.docx-1-Gene
Caption: protein cleavage and ACE2 degradation occurred in a time-dependent manner (Fig. 1a, Supplementary Fig. **S1a,**)  Supplementary Materials
Genes (6): PAK1, MAP1LC3A, ATG5, DNM1, RAC1, CDC42

Column: 41392_2023_1631_MOESM1_ESM.docx-2-Gene
Caption: protein cleavage and ACE2 degradation occurred in a time-dependent manner (Fig. 1a, Supplementary Fig. **S1a,**)  Supplementary Materials
Genes (8): DNM1, MAP1LC3A, CDC42, PAK1, DNM2, ATG5, CLTC, RAC1
